Paper: PMC8977846
Gene lists read by software from the paper's tables and supplementary files (Rummagene). Names were converted to human gene symbols, whatever the organism studied; row order is not kept.

Column: mmc2.docx-0-DNA_Repair
Genes (94): APEX1, ATM, ATR, BARD1, BRCA1, BRCA2, CCNO, CHEK1, DCLRE1A, ERCC1, ERCC2, ERCC3, ERCC4, ERCC5, ERCC6, ERCC8, FANCA, FANCC, FANCD2, FANCE, FANCF, FANCG, FEN1, GADD45A, GADD45B, GADD45G, GAPDH, GTF2H1, GTF2H3, GUSB, HPRT1, HUS1, IGF1, LIG1, LIG3, LIG4, MAPK10, MAPK11, MAPK12, MAPK14, MAPK8, MAPK9, MBD4, MDM2, MGMT, MRE11, MSH2, MSH3, MSH6, NBN, NTHL1, OGG1, PARP1, PCNA, PNKP, POLA1, POLB, POLD1, POLG, POLH, POLK, POLQ, POLR1B, POLR1C, POLR2A, POLR2B, POLR2C, PRKDC, PSMA3, PSMB10, PSMB5, PSMB8, PSMB9, PSMC4, RAD1, RAD17, RAD23B, RAD50, RAD51, RAD52, RAD9A, RPA2, RPA3, SMUG1, TP53, TREX1, TREX2, XAB2, XPA, XPC, XRCC1, XRCC4, XRCC5, XRCC6

Column: mmc2.docx-0-Immunology
Genes (36): ADORA2A, APLNR, B2M, BBS1, BTLA, CCR7, CD247, CD3D, CD3E, CD3G, CD58, CD8A, CD8B, COL17A1, CTLA4, DEFB134, GPR18, HLA-DOA, IFNG, IL2RB, ITK, JAK1, JAK2, LAMP3, LCK, MLANA, MTOR, PTEN, RPL23, SOX10, STAT1, TAP1, TAP2, TAPBP, TIGIT, TNF

Column: mmc2.docx-0-Oncology
Genes (28): AKT1, ALK, ATP1B1, BRAF, DUSP6, EDN3, EGFR, ELP1, ERBB2, FOSL2, HEXIM1, KRAS, L1CAM, MB, MDM2, MET, MLANA, MYT1L, NRAS, PIK3CA, PIMREG, PTEN, RET, ROS1, STMN2, TRIM14, UMPS, ZNF236

Column: mmc2.docx-0-Lung_Biology
Genes (22): ABCA3, ACE, AKAP13, ATP11A, CR1, DKC1, DPP9, DSP, FAM13A, MDGA2, MUC5B, PARN, SFTPA1, SFTPA2, SFTPB, SFTPC, SFTPD, STN1, TERT, TGFB1, TINF2, TOLLIP
